Paper: PMC13594075
Gene lists read by software from the paper's tables and supplementary files (Rummagene). Names were converted to human gene symbols, whatever the organism studied; row order is not kept.

Column: 18_2026_6421_MOESM1_ESM.docx-0-Gene
Genes (12): ALKBH5, DKK1, FTO, GAPDH, IFITM1, METTL14, METTL3, MORC1, NDNF, SOCS3, WTAP, YTHDF1
